Paper: PMC8682758
Source: Rummagene, which extracts columns of genes from supplementary tables. Genes are given as human symbols even where the study used another organism, and not in the table's order.

Column: table_s5_ddab218.xlsx-DM1_vs_WT_-_696_DSEs-gene_symbol
Caption: DSEs between the three conditions listed in A. All the DSEs are provided in **Supplementary Material, Table S5**  Click here for additional data file
Genes (617): AAAS, AACS, ABCC9, ABHD11, ABI2, ABLIM1, ABLIM2, ACIN1, ACOT11, ACOT9, ADAT2, ADD1, ADD3, ADGRB2, ADGRD1, ADGRF5, ADGRG6, ADGRL2, AFAP1L2, AGTPBP1, AKAP11, ALDOA, ALG14, ANK1, ANK2, ANK3, ANKRD13C, ANKRD9, ANKS6, ANO8, ANTKMT, AP1B1, AP2A1, AP2B1, APBB2, APH1B, APIP, APLP2, ARFIP1, ARHGAP12, ARHGAP17, ARHGAP23, ARHGAP32, ARHGAP39, ARHGEF1, ARHGEF10, ARHGEF11, ARHGEF12, ARHGEF40, ARHGEF7, ARMCX5, ARNT, ARRB1, ARSD, ARSG, ARVCF, ASCC2, ASH2L, ATE1, ATP11A, ATP2B1, ATP2B4, ATP6V1H, ATP8A1, ATP9B, ATXN7, AXL, BAG4, BBX, BCAS1, BCHE, BIN1, BIRC6, BLTP1, BMAL1, BRD8, BTRC, C12orf42, C1orf198, C1orf50, C1orf52, C1orf54, C4orf36, CACHD1, CADM1, CADPS2, CALD1, CAPN7, CARD8, CARF, CARM1, CASP2, CAST, CBX8, CC2D2A, CCDC171, CCDC34, CCT6B, CD47, CDC14B, CDC42SE1, CDCA3, CDCA7, CDKL1, CENPE, CEP164, CEP350, CERS5, CHEK2, CHRNA1, CLDN12, CLEC16A, CLIP2, CLK1, CLK4, CMC1, CMYA5, COA8, COG1, COL13A1, COL21A1, COL25A1, CROCC, CRTC2, CSDE1, CSNK1G3, CTIF, CTNNB1, CTNND1, CTTN, CYP20A1, CYRIA, DAG1, DCAF6, DCXR, DDHD1, DDI2, DENND4C, DEPDC5, DHRS12, DLG2, DMAC2, DMD, DMTF1, DMXL2, DNAJB4, DNAJC25, DNAJC25-GNG10, DNAJC27, DNM1L, DNM2, DNMT3B, DOCK7, DOCK9, DOP1A, DPP4, DRC8, DTNB, DZIP1, ECHDC1, EFCAB14, EFNA1, ELK1, ELMO2, ELN, ENAH, EPB41L1, EPB41L2, EPN2, ERC1, ERC2, ERI2, ESRP1, EXOC3L1, EXOC7, EXOSC3, EYA3, FAM114A1, FAM135A, FAM13A, FAM168A, FAM184A, FBN1, FBXL4, FBXO16, FBXO25, FBXW11, FES, FEZ2, FGFR4, FIGNL1, FIP1L1, FIRRM, FKBP1B, FLNA, FLNB, FLNC, FMNL1, FMNL3, FNIP1, FOXM1, FRAS1, FRMD4B, GAPVD1, GBP2, GEMIN8, GEN1, GFPT1, GIN1, GLIS3, GLMP, GMIP, GNB1L, GOLGA4, GOLM2, GOPC, GPCPD1, GRK3, GRK4, GSN, GUCD1, HAUS4, HES4, HIBCH, HM13, HPS1, IFT20, IFT38, IFT80, IGSF1, IKBKE, IL4I1, INTS12, IP6K2, IRAK4, ITIH4, JAKMIP2, KALRN, KANSL3, KIAA1217, KIF13A, KIF1B, KIFC3, KLHDC10, KLHL24, KNTC1, LAMP2, LAS1L, LIMCH1, LIMS1, LIN7B, LIN9, LIPE, LMBR1, LMO7, LRCH3, LRP1B, LRP8, LRRFIP2, LTBP1, MACROH2A1, MADD, MAGI1, MAP3K4, MAP4K4, MAPDA, MAPK15, MARK2, MARK3, MAST4, MATCAP1, MBD1, MBNL1, MBNL2, MBTD1, MCM9, MDC1, MEAF6, MED15, MEF2D, MEGF10, MEGF6, METTL26, MGA, MGRN1, MICAL2, MINDY1, MKNK1, MLLT1, MMS19, MOV10, MPDZ, MTA1, MTMR1, MUSTN1, MXRA7, MYBPC1, MYH10, MYH7B, MYL5, MYL6, MYLK, MYO19, MYO5A, MYO9A, MYOM1, NADK2, NAPB, NAV1, NAV3, NBEA, NCAPG2, NCOA3, NDEL1, NDUFAF5, NEDD1, NEK1, NEK3, NEO1, NHSL1, NKAIN4, NMNAT3, NOD1, NOTCH1, NPNT, NPRL3, NR1H3, NR2C2AP, NRDE2, NRXN3, NTM, NUDT17, NUMA1, NUP42, NUP62, NVL, NXPE3, OBSCN, OCA2, OSBPL3, OSBPL6, OSBPL9, PAAF1, PACRGL, PACSIN2, PAK3, PALLD, PALM, PALM2AKAP2, PAM, PAN3, PAPOLA, PARD3, PARP11, PATZ1, PAXX, PBRM1, PBX1, PCDH19, PCM1, PCSK5, PCSK6, PDCD1LG2, PDE4DIP, PDE7A, PDLIM2, PDLIM5, PDLIM7, PFKFB3, PGF, PHLDB1, PI4KB, PICALM, PIK3IP1, PIKFYVE, PITPNC1, PITPNM2, PKN2, PLA2G6, PLAGL1, PLCD1, PLCH1, PLEKHA4, PLOD2, POLK, POSTN, PPA2, PPFIA1, PPFIBP1, PPHLN1, PPIL3, PPIP5K2, PPP1R12A, PPP2R3A, PPP2R3C, PPP2R5E, PPP3CA, PPP3CC, PPT2, PRC1, PRDM15, PRDM8, PRMT1, PRRX1, PRUNE2, PTCH1, PTK2, PTPN13, PTPRM, PTPRS, PTS, PUS7L, PWWP2A, R3HDM1, R3HDM2, RAB11FIP1, RAB11FIP3, RALGAPA1, RALGAPA2, RALGPS2, RALYL, RBCK1, RBFOX1, RBFOX2, RBL1, RBM41, RCE1, RECK, RFC5, RFT1, RGS12, RHOT1, RHOT2, RIPK1, RIPK2, RLF, RNF130, RNH1, RO60, ROBO1, RPN2, RPS6KA3, RPS6KA6, RREB1, RTEL1, RTN3, SAXO6, SCAI, SCAMP5, SCARB1, SCRN3, SCUBE2, SDK2, SEC24B, SEC24C, SECISBP2L, SENP1, SETD4, SH3PXD2A, SH3YL1, SHF, SLAIN1, SLC1A4, SLC25A25, SLC35A3, SLC35D4, SLC37A4, SLC3A2, SLC44A2, SLC44A3, SLC4A7, SLC7A2, SLC9A9, SLC9D1, SMAP1, SMARCA1, SMG1, SMG7, SMPDL3A, SOBP, SOCS7, SORBS1, SORBS2, SOS1, SPAG16, SPAG9, SPART, SPAST, SPATA18, SPATA6, SPECC1, SPTAN1, SREBF1, SRRM2, SSBP3, STAG2, STAP2, STIL, STIMATE, STRADA, STRN3, STX3, SUCO, SUSD1, SVIL, SYNE1, SYNGAP1, SYNPO2L, SYNRG, SYPL2, SYTL5, TAB3, TACC2, TADA2A, TAF1A, TANC2, TARBP1, TBC1D23, TCERG1, TCF12, TCF20, TCF7, TEAD1, TEP1, TEPSIN, THAP6, THEM4, TJAP1, TJP2, TKT, TMEM260, TMEM263, TMEM63B, TMEM67, TNIK, TNNT3, TNRC6A, TNS2, TOR2A, TPD52L2, TPK1, TPM1, TRA2A, TRAM1, TRAPPC2, TRDN, TRIM16, TRIM22, TRIM26, TRIM35, TRIM59, TRIP10, TRMT1, TRMT13, TSEN2, TTF1, TTLL11, TTLL5, TYK2, UBA3, UBE4B, UBQLN1, UNKL, USO1, USP16, USP18, USP21, USP25, USP28, USP3, USP54, USP8, USPL1, VAV2, VRK2, VWA5A, WASF3, WASHC2A, WDR53, WDSUB1, WNK1, XIRP2, XPNPEP3, ZBTB37, ZC3H4, ZDHHC16, ZDHHC20, ZDHHC3, ZFP62, ZFTA, ZFYVE16, ZFYVE21, ZFYVE9, ZMYND11, ZNF155, ZNF227, ZNF25, ZNF266, ZNF362, ZNF37A, ZNF397, ZNF415, ZNF468, ZNF470, ZNF507, ZNF517, ZNF561, ZNF584, ZNF605, ZNF611, ZNF618, ZNF75A, ZNF766, ZNF793, ZNF827, ZSCAN21, ZSCAN29

Column: table_s5_ddab218.xlsx-MBNL1_KO_vs_WT_-_399_DSEs-gene_symbol
Caption: DSEs between the three conditions listed in A. All the DSEs are provided in **Supplementary Material, Table S5**  Click here for additional data file
Genes (371): ABCC9, ABI2, ABLIM1, ABLIM2, ACOT11, ACOT9, ADD1, ADD3, ADGRB2, ADGRD1, ADGRF5, ADGRG6, ADGRL2, AKAP11, AKR1E2, ANGEL2, ANK2, ANKRD13C, ANO8, ANXA7, AP1B1, AP1G2, AP2A1, APAF1, AQP1, ARFGAP1, ARFIP1, ARHGAP17, ARHGAP21, ARHGAP39, ARHGEF10, ARHGEF11, ARHGEF40, ARHGEF7, ARMC2, ARRB1, ARVCF, ASH2L, ATE1, ATP11A, ATP6V1H, BAZ2B, BCAS3, BCHE, BEGAIN, BIN1, BRD8, CAMK2G, CAPN7, CARM1, CASP2, CC2D2A, CCDC122, CCDC34, CDC14B, CDKN3, CDPF1, CEP350, CEP44, CLDN12, CLHC1, CLIP2, CLK4, CLYBL, CMYA5, CNEP1R1, COA8, COPZ2, CRACD, CRTC2, CSDE1, CTNNB1, CTTN, CYRIA, DCLK1, DDHD1, DEPDC1, DHRS12, DMAC2L, DMD, DMXL2, DNA2, DNAJB4, DNASE1, DOCK9, DTNB, DZIP1, ECHDC1, EDRF1, EFNA3, EFNA5, ELN, ELOVL2, ENOX1, ENTREP2, EPB41L1, EPN2, ERBB4, ERC1, ERC2, EXOC7, FAM135A, FAM168A, FAM76B, FAN1, FBXO25, FBXW11, FEZ2, FKBP1B, FLNA, FLNB, FMNL1, FMNL3, FN1, FNBP4, FNIP1, FOSL1, FOXM1, FRMD4A, GABBR1, GEMIN8, GEN1, GIGYF2, GLMP, GOLGA4, GOLGB1, GOPC, GPCPD1, GRAMD2B, GRK3, GUCD1, HACE1, HAUS2, HAUS4, HMBOX1, IDUA, IFT38, IGSF3, IL2RG, IL4R, INMT, IRF7, ITIH4, KALRN, KANSL3, KIF13A, KIF1B, KIF21A, KIFC3, LIPE, LNX2, LPXN, LRFN5, LRRC2, LTBP1, MADD, MAMLD1, MAN2A2, MAP2K7, MAP3K4, MAP4K4, MARK2, MARK3, MARK4, MBD1, MBNL1, MCM9, MEGF6, MGRN1, MIGA1, MINDY4, MORN1, MOV10, MROH8, MRPL55, MTMR2, MUSK, MUSTN1, MYBL1, MYCBP2, MYH7B, MYL6, MYLK3, MYO5A, MYO9A, MYOM1, NAA16, NADK2, NAV1, NAV2, NAV3, NBEA, NCAPG2, NCKAP5, NDST4, NEO1, NHSL1, NOX4, NR1H3, NR2C2AP, NSD2, NSUN4, ORMDL1, OSBP2, OSBPL3, PAAF1, PACSIN2, PALM, PAN3, PAPOLA, PARP8, PAXX, PBRM1, PBX1, PCBP4, PCSK6, PCSK7, PDE7A, PDZD2, PGF, PHKA2, PHLDB1, PICALM, PIKFYVE, PITPNC1, PKN2, PLEKHA6, PLEKHG2, PLOD2, POLK, POMGNT2, PPFIA1, PPHLN1, PPP2R3B, PPP2R3C, PPT2, PRR5L, PRRX1, PRUNE2, PTK2, RALGAPA1, RALGAPA2, RALGPS2, RAPGEF6, RBCK1, RBFOX1, RBFOX2, RBM15, RBM39, RFC5, RFX7, RHOT1, RIMKLB, RIPK2, RIPOR2, RNF115, RNF146, ROBO1, RPH3AL, RPP38, RPS6KA6, SAAL1, SCARB1, SCMH1, SCRIB, SDK2, SEC24B, SEC24C, SEMA3F, SENP7, SETD4, SH3PXD2A, SHF, SIRT7, SLC2A8, SLC35D4, SLC37A4, SLC38A6, SLC44A2, SMAP1, SMARCA1, SMG1, SMG7, SMPDL3A, SOCS7, SORBS1, SOS1, SPAG9, SPTAN1, SSBP3, STAG2, STIL, STIMATE, STX3, SUCO, SUSD1, SVIL, SYNE1, SYNGAP1, SYNPO2L, SYNRG, SYPL2, SYT6, TANC2, TBC1D23, TCF12, TCF20, TCF7, TEAD1, TECPR2, TEFM, TEP1, TEPSIN, TIGD6, TJAP1, TMEM143, TMEM63B, TMEM67, TMUB2, TNIK, TNNT3, TOMM40L, TPD52L2, TRDMT1, TRDN, TRIM16, TRIM36, TRIM55, TRMT1, TRPV4, TSC2, TTC7A, TTLL5, UBA3, UBE4B, USO1, USP16, USP25, USP28, USP54, VAV2, VCL, VRK2, WASF3, WASHC2A, WDR31, ZBED3, ZDHHC16, ZDHHC3, ZFAND1, ZFP62, ZFYVE16, ZFYVE21, ZMYM1, ZMYM5, ZNF10, ZNF185, ZNF222, ZNF232, ZNF266, ZNF362, ZNF415, ZNF451, ZNF589, ZNF625, ZNF74, ZNF789, ZNF827, ZNG1A, ZNG1E, ZRANB2

Column: table_s5_ddab218.xlsx-DKO_vs_WT_-_547_DSEs-gene_symbol
Caption: DSEs between the three conditions listed in A. All the DSEs are provided in **Supplementary Material, Table S5**  Click here for additional data file
Genes (492): AAK1, ABI2, ACOT9, ACSS2, ADD1, ADD3, ADGRD1, ADGRG6, ADGRL2, ADGRL3, AFAP1L2, AGAP3, AGPAT1, AKAP11, ANGPTL1, ANK1, ANK2, ANK3, ANKRD28, ANKRD9, ANKS3, ANO5, ANXA7, AP2B1, APBA1, APBA3, APBB2, ARFGAP1, ARFIP1, ARHGAP17, ARHGAP21, ARHGAP23, ARHGEF10L, ARHGEF11, ARHGEF12, ARHGEF40, ARHGEF7, ARID1B, ARNT, ARSD, ARVCF, ASH2L, ASXL1, ATE1, ATG16L1, ATP2B1, ATP2B4, ATP8A1, AXIN1, B4GALT4, BAZ2B, BCAN, BEND6, BICDL1, BIN1, BMAL1, BMP1, BPTF, C12orf42, C1orf52, C20orf96, CADPS2, CAMK2G, CAPN7, CAPRIN2, CARM1, CASK, CASP8, CBX8, CC2D2A, CCDC171, CCDC18, CCDC34, CCDC57, CD46, CD47, CDC42BPA, CDCA3, CDCA7, CDHR3, CDKN3, CDPF1, CENPE, CERS6, CERT1, CHD3, CHRNA1, CKLF, CLCC1, CLDN12, CLIP1, CLK4, CLSTN1, CMYA5, COA1, COA8, COASY, COBLL1, COL13A1, COL22A1, COL25A1, COX20, CPLANE2, CRACD, CROCC, CRTC2, CSNK1G3, CTBP2, CTNNB1, CTSC, CTTN, CYRIA, DCLK1, DCUN1D2, DDR1, DDX19B, DENND4C, DGKA, DHRS12, DIP2A, DLG2, DMD, DNAI4, DNASE1, DNM2, DNMT3B, DOCK9, DPH7, DPP4, DPY19L1, DSTYK, DTNB, DTYMK, DUS4L, EAF2, ECHDC2, EDIL3, EFNA3, EHHADH, ELN, ELOVL2, ENTREP2, EPB41L1, EPB41L2, EPN2, ERBB4, ERC1, ERC2, EVI5L, EXO1, EXOC1, FAM13B, FAM184A, FAM228A, FASTKD1, FBXW11, FCGRT, FEZ2, FHOD3, FIRRM, FLNA, FLNB, FLVCR1, FMNL3, FN1, FOXM1, FOXP1, FRMD4A, FSD1L, GABBR1, GABPA, GAN, GEMIN7, GEMIN8, GFPT1, GMIP, GOLGA4, GPATCH8, GPM6B, GRK3, GRK4, GSE1, HAUS4, HDAC7, HEATR5B, HECTD1, HIVEP3, HM13, HMGN5, HNRNPDL, HROB, HSF2, HYCC2, IFIT3, IFT80, IGSF1, IGSF22, IL4R, IL6R, INPP4A, JAKMIP2, KALRN, KANK1, KANSL3, KIDINS220, KIF13A, KIF1B, KIF21A, KIF23, KIFC3, KLHDC10, KLHL18, LEPR, LIMCH1, LMAN2L, LMO7, LRP1B, LRRCC1, LRRFIP2, MACROH2A1, MADD, MAGI1, MAMLD1, MAP2K7, MAP3K4, MAPDA, MARK2, MARK3, MAST2, MAST4, MBD1, MBNL1, MBNL2, MEAF6, MED23, MEGF6, METTL22, MFSD8, MGRN1, MICAL2, MIGA1, MINAR1, MINDY3, MINK1, MKNK1, MLH3, MLLT10, MMS22L, MOV10, MPHOSPH9, MRPL55, MSI2, MTA1, MTHFSD, MTMR1, MUSK, MYBPC1, MYBPHL, MYH7B, MYL5, MYL6, MYO5A, MYO9A, MYOM1, MYRF, N4BP2L2, NAA16, NASP, NAV2, NAV3, NCALD, NCOR2, NDEL1, NDRG2, NEDD1, NEDD4, NEDD4L, NEK1, NETO2, NF2, NFIX, NFYA, NHSL1, NKTR, NPNT, NPRL3, NR1H3, NR2C2AP, NRXN3, NTM, NUDT2, NUMA1, NUMB, ORMDL1, OSBP2, OSBPL3, OSBPL6, PALLD, PALM, PALM2AKAP2, PARD3B, PBRM1, PBX3, PCM1, PDE6B, PDLIM5, PDP1, PGF, PHKB, PHLDB1, PICALM, PIKFYVE, PKIA, PLA2G6, PLCD1, PLCH1, PLD1, PLEKHA4, PLEKHG2, PLOD2, PLSCR3, POMT1, POT1, PPA2, PPFIA1, PPFIBP1, PPHLN1, PPP3CA, PRDM15, PRELID3A, PRIMPOL, PRR5L, PRRX1, PRUNE2, PTBP3, PTPRM, PTPRS, PTS, R3HDM1, R3HDM2, RAB11FIP3, RAB11FIP5, RABL2B, RALGAPA1, RALGPS2, RBCK1, RBFOX1, RBFOX2, RBM39, RESF1, RFC5, RHOT2, RLF, RNF146, RPP38, RPS6KA3, RPS6KB1, RRBP1, RREB1, RUBCN, RUMY4, SAXO6, SCAI, SCAMP5, SCARB1, SCUBE3, SEC14L2, SEC24B, SEMA3F, SERP2, SETD4, SH3KBP1, SH3TC1, SHF, SIPA1L2, SIRT7, SLAIN1, SLC1A4, SLC25A13, SLC2A8, SLC35D4, SLC37A4, SLC38A6, SLC44A2, SLC46A1, SLC4A7, SLC66A2, SLC8A1, SMAP1, SMARCA1, SMARCC2, SMPDL3A, SMUG1, SMYD1, SNAP25, SNCAIP, SNX21, SORBS1, SORBS2, SPAG9, SPTAN1, SSBP3, STRN3, STX2, SVIL, SYNE1, SYNE2, SYNGAP1, SYNPO2L, SYNRG, SYPL2, SYTL2, SYTL3, TACC2, TAF1A, TAF5, TANC2, TBC1D23, TBC1D4, TCF12, TCF7, TEAD1, TEP1, TERF1, THAP6, TJAP1, TJP1, TJP2, TMC6, TMEM150A, TMEM260, TMEM63B, TNK2, TNNT3, TNRC6A, TOM1L2, TPD52L2, TPK1, TPM1, TPM3, TRA2A, TRAPPC13, TRAPPC2, TRDN, TRIM16, TRIM68, TRIP10, TRMT1, TRO, TRPM4, TSEN2, TTC7A, TTLL11, TTLL5, TYK2, UBA3, UBE4B, UIMC1, UNC13B, USP16, VAV2, VDAC3, VPS13A, VRK2, WASF3, WASHC2A, WDR27, WDR53, WIPI2, WNK1, XIRP2, YIPF1, ZDHHC16, ZDHHC3, ZFHX2, ZFX, ZFYVE16, ZFYVE21, ZKSCAN5, ZMIZ1, ZMYND8, ZNF25, ZNF266, ZNF280C, ZNF362, ZNF397, ZNF415, ZNF417, ZNF565, ZNF638, ZNF641, ZNF789

Column: table_s5_ddab218.xlsx-126_DSEs_common_to_the_3_lists-gene_symbol; table_s5_ddab218.xlsx-126_DSEs_common_to_the_3_lists-gene_symbol_1; table_s5_ddab218.xlsx-126_DSEs_common_to_the_3_lists-gene_symbol_2
Caption: DSEs between the three conditions listed in A. All the DSEs are provided in **Supplementary Material, Table S5**  Click here for additional data file
Genes (120): ABI2, ACOT9, ADD1, ADD3, ADGRD1, ADGRG6, ADGRL2, AKAP11, ARFIP1, ARHGEF11, ARHGEF40, ARHGEF7, ARVCF, ASH2L, BIN1, CAPN7, CARM1, CCDC34, CLDN12, CLK4, CMYA5, COA8, CTNNB1, CTTN, CYRIA, DMD, DOCK9, EPB41L1, EPN2, ERC1, ERC2, FBXW11, FEZ2, FLNA, FLNB, FMNL3, FOXM1, GEMIN8, GOLGA4, GRK3, HAUS4, KALRN, KANSL3, KIF13A, KIFC3, MADD, MAP3K4, MARK2, MARK3, MBD1, MBNL1, MEGF6, MGRN1, MOV10, MYH7B, MYL6, MYO9A, MYOM1, NAV3, NHSL1, NR2C2AP, OSBPL3, PALM, PGF, PICALM, PIKFYVE, PLOD2, PPHLN1, PRRX1, PRUNE2, RALGAPA1, RALGPS2, RBCK1, RBFOX1, RFC5, SCARB1, SEC24B, SETD4, SHF, SLC35D4, SLC37A4, SLC44A2, SMAP1, SMARCA1, SORBS1, SPAG9, SSBP3, SVIL, SYNE1, SYNGAP1, SYNPO2L, SYPL2, TANC2, TBC1D23, TCF12, TCF7, TEAD1, TEP1, TJAP1, TMEM63B, TNNT3, TPD52L2, TRDN, TRIM16, TRMT1, TTLL5, UBA3, UBE4B, USP16, VAV2, VRK2, WASF3, WASHC2A, ZDHHC16, ZDHHC3, ZFYVE16, ZFYVE21, ZNF266, ZNF362, ZNF415

Column: table_s5_ddab218.xlsx-344_DESs_only_in_DM1_vs_WT-gene_symbol
Caption: DSEs between the three conditions listed in A. All the DSEs are provided in **Supplementary Material, Table S5**  Click here for additional data file
Genes (317): AAAS, AACS, ABCC9, ABHD11, ABLIM2, ACIN1, ADAT2, ADGRB2, ADGRG6, ADGRL2, AGTPBP1, ALDOA, ALG14, ANK2, ANKS6, ANTKMT, APH1B, APIP, APLP2, ARHGAP12, ARHGAP32, ARHGEF1, ARHGEF10, ARHGEF11, ARMCX5, ARSG, ASCC2, ATP8A1, ATP9B, ATXN7, AXL, BAG4, BBX, BCAS1, BIRC6, BLTP1, BRD8, BTRC, C12orf42, C1orf198, C1orf50, C1orf54, C4orf36, CACHD1, CADM1, CALD1, CARD8, CARF, CAST, CC2D2A, CCT6B, CDC42SE1, CDKL1, CENPE, CEP164, CEP350, CERS5, CHEK2, CLEC16A, CLK1, CMC1, COA8, COG1, COL13A1, COL21A1, COL25A1, CSNK1G3, CTIF, CTNND1, CYP20A1, DAG1, DCAF6, DCXR, DDI2, DEPDC5, DMAC2, DMTF1, DNAJC25, DNAJC25-GNG10, DNAJC27, DNM1L, DOCK7, DOP1A, DRC8, EFCAB14, EFNA1, ELK1, ELMO2, ENAH, ERI2, ESRP1, EXOC3L1, EXOSC3, EYA3, FAM114A1, FAM13A, FBN1, FBXL4, FBXO16, FES, FGFR4, FIGNL1, FIP1L1, FIRRM, FLNB, FLNC, FNIP1, FRAS1, FRMD4B, GAPVD1, GBP2, GIN1, GLIS3, GNB1L, GOLM2, GSN, HES4, HIBCH, HPS1, IFT20, IFT80, IKBKE, IL4I1, INTS12, IP6K2, IRAK4, ITIH4, KIAA1217, KIF1B, KLHL24, KNTC1, LAMP2, LAS1L, LIMS1, LIN7B, LIN9, LMBR1, LRCH3, LRP8, LRRFIP2, MAGI1, MAP4K4, MAPDA, MAPK15, MARK2, MARK3, MATCAP1, MBNL2, MBTD1, MCM9, MDC1, MEAF6, MED15, MEF2D, MEGF10, MEGF6, METTL26, MGA, MINDY1, MLLT1, MMS19, MPDZ, MUSTN1, MXRA7, MYBPC1, MYH10, MYLK, MYO19, NAPB, NCAPG2, NCOA3, NDUFAF5, NEK3, NKAIN4, NMNAT3, NOD1, NOTCH1, NRDE2, NUDT17, NUP42, NUP62, NVL, NXPE3, OBSCN, OCA2, OSBPL9, PACRGL, PAK3, PAM, PARD3, PARP11, PATZ1, PCDH19, PCM1, PCSK5, PCSK6, PDCD1LG2, PDE4DIP, PDLIM2, PDLIM7, PFKFB3, PI4KB, PIK3IP1, PITPNM2, PLAGL1, POSTN, PPIL3, PPIP5K2, PPP1R12A, PPP2R3A, PPP2R5E, PPP3CC, PRC1, PRDM8, PRMT1, PTCH1, PTPN13, PTPRS, PUS7L, PWWP2A, RAB11FIP1, RALYL, RBFOX2, RBL1, RBM41, RCE1, RECK, RFT1, RGS12, RIPK1, RNF130, RNH1, RO60, RPN2, RTEL1, RTN3, SCRN3, SCUBE2, SECISBP2L, SENP1, SH3YL1, SLC25A25, SLC35A3, SLC3A2, SLC44A3, SLC4A7, SLC7A2, SLC9A9, SLC9D1, SMG1, SOBP, SPAG16, SPART, SPAST, SPATA18, SPATA6, SPECC1, SREBF1, SRRM2, STAP2, STIL, STIMATE, STRADA, SYTL5, TAB3, TADA2A, TARBP1, TCERG1, THEM4, TKT, TMEM263, TNRC6A, TNS2, TOR2A, TRA2A, TRAM1, TRIM22, TRIM26, TRIM35, TRIM59, TRMT13, TTF1, UBQLN1, UNKL, USP18, USP21, USP3, USP8, USPL1, VWA5A, WDR53, WDSUB1, XPNPEP3, ZBTB37, ZC3H4, ZDHHC20, ZFTA, ZFYVE9, ZMYND11, ZNF155, ZNF227, ZNF266, ZNF37A, ZNF468, ZNF470, ZNF507, ZNF517, ZNF561, ZNF584, ZNF605, ZNF611, ZNF618, ZNF75A, ZNF766, ZNF793, ZSCAN21, ZSCAN29

Column: table_s3_ddab218.xlsx-MBNL1_KO_vs_WT_-_126_DEGs-GRCh38_92
Caption: MBNL1(−/−) hiPSC-derived myotubes with 258 DEGs (Fig. 6B). All the DEGs are listed in **Supplementary Material, Table S3**  Click here for additional data file
Genes (123): ACSL4, ADGRA2, AMOT, ARHGAP20, ATG4A, ATP2A1, BIN1, BST2, C19orf18, CA3, CCDC3, CCN4, CD248, CENPF, CFAP299, CHCHD2, CKM, CLU, CNTN4, COL1A1, COL1A2, COL3A1, COL5A1, COL6A1, COL6A2, CPXM1, CXCL14, CYTIP, DCN, DPP10, DPYSL3, EDNRA, EDNRB, EGFL6, FBLN1, FHL3, FIBIN, FREM1, FRZB, GAS1, GAS7, GBP1, H2AC11, H2AC12, H2AC14, H2BC9, H3C2, H3C6, H3C7, H3C8, H4C1, H4C6, HAND2, HGF, HMGA2, IL1R1, INHBB, KCTD12, KSR1, LUM, MAN1A1, MATN2, MEIS1, MKI67, MMP2, MXRA5, MYH8, MYL3, NID2, NRN1, NRP2, OLFML3, PAMR1, PARM1, PCDH18, PCDHA5, PCDHGA10, PDE3A, PDGFRA, PDPN, PLAT, PLCD3, PLEKHA7, PMEL, POGLUT3, PRKAG3, PRPS1, PRSS12, PTN, PYGM, REC8, RNF157, RRM2, SCARA3, SCUBE3, SERPINB9, SERPING1, SFRP1, SFRP2, SHROOM2, SLC30A2, SLC7A8, SLIT2, SLIT3, SMS, SNRPN, SNURF, SPON2, STAC, SVEP1, SYK, TGFBI, THY1, TJP1, TMEM100, TMT1A, TNNT3, TOP2A, TRANK1, TSC22D3, UBALD2, UBE2C, VCAN

Column: table_s3_ddab218.xlsx-DKO_vs_WT_-_122_DEGs-GRCh38_92
Caption: MBNL1(−/−) hiPSC-derived myotubes with 258 DEGs (Fig. 6B). All the DEGs are listed in **Supplementary Material, Table S3**  Click here for additional data file
Genes (116): ADAM19, ADD3, ADGRG2, ANXA8, ANXA8L1, ATP2C1, BIN1, C19orf18, CACNG1, CAT, CD36, CDH1, CDKN1A, CEMIP, CFTR, CHI3L1, CLTA, COL1A2, COL4A6, COL8A1, CTSV, DCAF6, DDX60, DKK2, DLGAP4, DPYSL5, DSC3, ECM1, EHD2, ENPP2, EPB41L2, EPS8L1, F13A1, GABBR1, GABRB1, GRAMD2B, H3C11, HAS2, HLA-B, ID2, IL32, ITGA10, KDR, KIF13A, KISS1, KSR1, LAPTM5, LGALS1, LMO7, LRP2, LRTM1, LURAP1L, MAP3K7CL, MAS1, MBD2, MGLL, MT2A, MTURN, MXRA5, MYBPH, MYL4, MYOM1, NAV3, NCCRP1, NEGR1, NEO1, NPY, NT5E, OLR1, P2RX1, PALM, PALM2AKAP2, PAMR1, PCDHA5, PCDHA6, PCDHB5, PCDHGA10, PCDHGA6, PCK2, PRPH, PRSS12, PRSS35, PTGIS, RAP2C, RBM47, RCAN2, RCSD1, SEPTIN4, SERPINE1, SERPINE3, SLC2A1, SLC4A4, SLC7A11, SLC7A3, SMPX, SMS, SP100, SPEG, STC1, STK26, SYT10, TAGLN3, TCAP, THBS1, TJP1, TMEM182, TNNC1, TNNT2, TRIB3, TRIM61, TUBB6, TXNIP, TYK2, VASH1, VGF, ZNF880

Column: table_s3_ddab218.xlsx-MBNL1_KO_vs_DKO_-_258_DEGs-GRCh38_92
Caption: MBNL1(−/−) hiPSC-derived myotubes with 258 DEGs (Fig. 6B). All the DEGs are listed in **Supplementary Material, Table S3**  Click here for additional data file
Genes (250): AAK1, ABLIM2, ADD3, ADGRG2, AFAP1L2, AGFG1, AGT, AIF1L, AMOT, ANKRD9, ANXA3, ANXA8, ANXA8L1, ARHGAP11B, ARL6IP1, ASB5, ASPH, ASPM, ATP1A2, ATP6AP2, ATP7B, BCL2L11, BDKRB1, BMP5, CA11, CA3, CACNG1, CALB1, CARD16, CAT, CCNA2, CCNB2, CDK1, CDKN1A, CENPE, CENPF, CENPU, CERS1, CFTR, CHI3L1, CHRD, CKM, CLEC3B, CLTA, CNTN4, COL4A6, COX6A2, CPB1, CRISPLD2, CTSV, CXCL13, CYRIA, CYTIP, DCAF6, DCN, DLGAP4, DLGAP5, DNAJC22, DOC2B, DPP10, DPP4, DPYSL3, DSC3, DTL, EDNRB, EFNB3, EGFL6, ENPP4, EPHA3, ERP29, EXO1, F13A1, FADS3, FBP2, FLRT3, FOXM1, FREM1, FRMD4B, FRZB, FSHR, FUS, GABRA2, GABRB1, GALNT12, GAS1, GATA6, GCG, GCNT1, GDF1, GJA1, GPAT3, GPR143, GPR153, GPR176, GPRC5A, GREB1L, GRIN2D, GTSE1, GUCY1A1, GUCY1A2, H1-5, H2AC11, H2AC12, H2AC13, H2AC14, H2AC16, H2AC17, H2AC21, H2AC4, H2AC7, H2BC14, H2BC9, H3C1, H3C12, H3C2, H3C3, H3C6, H3C7, H3C8, H4C1, H4C4, HAND2, HCN4, HELLS, HLX, ID1, ID2, IGSF1, IL17B, INF2, IQGAP3, ITGA10, ITGA7, ITGB1BP2, JPH2, KCNF1, KCNN3, KCNQ4, KCNQ5, KIF13A, KIF4A, KIF4B, KLHL30, LAPTM5, LGALS3, LIN28A, LRRN4, LSAMP, LUM, MAB21L2, MAN1A1, MAP3K5, MAST2, MATN2, MBD2, MEIS1, MGLL, MKI67, MT2A, MTCL1, MYBL2, MYBPH, MYCN, MYL3, NCAPG, NEK2, NEO1, NOX4, NPY, NRP2, NYNRIN, OGFRL1, OLFML1, OLR1, PARM1, PCDHA6, PDE3A, PEG3, PKP4, PLAT, PLCD3, PLK1, PLS3, POGLUT3, PRCP, PRKAB2, PRKAG3, PRSS35, PTGIS, PTN, PYGL, RAB12, RAMP1, RBM47, RCAN2, RCSD1, RDH10, REEP2, RMI2, RRM2, RTL1, SACK1B, SAMD11, SBK2, SBSPON, SCARA3, SEPTIN5, SERPINB9, SH3GL3, SHISA4, SHROOM2, SLC25A13, SLC47A1, SLC7A4, SLC7A8, SLIT2, SLIT3, SMAD6, SMIM3, SMOC2, SNTG1, SPEG, SRPK3, ST6GALNAC3, ST8SIA5, STAC, STK26, SVEP1, TMT1A, TNFRSF19, TNNC1, TNNI2, TNNT3, TOP2A, TPX2, TRANK1, TRAPPC4, TRIM61, TTK, TYK2, TYRP1, UBE2C, UBE2QL1, UCP2, UNC5D, USP1, WNT2B, WT1, ZNF326, ZNF880

Column: table_s3_ddab218.xlsx-12_DEGs_in_common-Unnamed_6
Caption: MBNL1(−/−) hiPSC-derived myotubes with 258 DEGs (Fig. 6B). All the DEGs are listed in **Supplementary Material, Table S3**  Click here for additional data file
Genes (11): BIN1, C19orf18, COL1A2, KSR1, MXRA5, PAMR1, PCDHA5, PCDHGA10, PRSS12, SMS, TJP1
